Paper: PMC9898901
Source: Rummagene, which extracts columns of genes from supplementary tables. Genes are given as human symbols even where the study used another organism, and not in the table's order.

Column: 12906_2023_Article_3858.nxml--Symbol
Caption: target was finally obtained. Next, the above composite target dataset was imported into Cytoscape 3.7.**2**  Targets shared by baicalein and influenzaFN1PTGS2TYRMMP9BCL2CASP3CSF2TNFEGFRTLR9MAPK8S1PR1PTGS1NFκB1MPOTGFB1MIFPIK3CGABCB1NOS2TOP1HMOX1TERTMAPK1TTRJUNCASP8BACE1RELAPPARGCFTRIL1β
Genes (30): TTR PTGS2 TGFB1 CSF2 MPO TOP1 MMP9 TERT PIK3CG CASP8 MAPK8 HMOX1 BCL2 CFTR TYR NOS2 EGFR FN1 TLR9 CASP3 JUN TNF ABCB1 MIF BACE1 MAPK1 PPARG RELA S1PR1 PTGS1
